Gene lists read by software from the paper's tables and supplementary files (Rummagene). Names were converted to human gene symbols, whatever the organism studied; row order is not kept.

Genes (13): MMP10, NPAP1, LAMC1, COL1A1, MMP9, COL3A1, MMP3, FBLN5, ZFAT, COL18A1, PGR, MMP1, ESR1
Column: 192_2021_Article_4782.nxml--Gene_symbols_s
Caption: We conducted further meta-analyses for variants in COL**3**  Summary of meta-analysesESR1ZFATFBLN5LINC01088LOC100507103NPAP1LOC105372507PGRCOL3A1MMP9LAMC1COL18A1MMP1COL1A1MMP3MMP10

Paper: PMC8739292
